Paper: PMC6805665
Source: Rummagene, which extracts columns of genes from supplementary tables. Genes are given as human symbols even where the study used another organism, and not in the table's order.

Column: 12931_2019_Article_1190.nxml--Gene
Caption: optimal number of proteins to differentiate participants with IPF from controls was nine (Table **3**)  Nine proteins that optimally differentiated patients with IPF from control participants. Proteins selected by the linear discriminant function with recursive feature elimination and the respective model coefficientAPOA1C1RMMP3SFNCCL18ICAM5SHHOLR1CAPG
Genes (9): SHH, APOA1, CCL18, MMP3, ICAM5, CAPG, SFN, C1R, OLR1
